Paper: PMC5889871
Gene lists read by software from the paper's tables and supplementary files (Rummagene). Names were converted to human gene symbols, whatever the organism studied; row order is not kept.

Column: NP2018-9347696.nxml--Gene
Caption: Ct internal control sample (GAPDH)) method. The sequences of primers used are listed in **Table 1**  Specific primers used for quantitative real-time RT-PCR (qPCR)GAPDHCD86CD68TNF-αIL-1βIL-6
Genes (5): CD68, GAPDH, CD86, IL1B, IL6
